Paper: PMC11669675
Gene lists read by software from the paper's tables and supplementary files (Rummagene). Names were converted to human gene symbols, whatever the organism studied; row order is not kept.

Column: fgeed-06-1509924.nxml-TABLE_2-Study_target
Genes (15): PCSK9 DMD WAS CYBB SOD1 CFTR IL2RG FMR1 FAH APOE F9 LMNA RAG2 PAH COL7A1
